Paper: PMC10878966
Source: Rummagene, which extracts columns of genes from supplementary tables. Genes are given as human symbols even where the study used another organism, and not in the table's order.

Column: 41591_2023_2754_MOESM1_ESM.pdf-12-EXO1
Genes (6): ANLN CDC20 ENO1 MELK MSH6 TPI1
